Source: Rummagene, which extracts columns of genes from supplementary tables. Genes are given as human symbols even where the study used another organism, and not in the table's order.

Genes (49): ALPP ANPEP ANXA1 ANXA6 ATP1B1 BASP1 BSG CD55 CLTA CLTC COMT CTNNA1 CTNND1 DNAJC5 EHD1 ENO1 EPB41L2 EPCAM ERBB2 F3 FLNC GNAI2 GNAS GNG12 ICAM1 ITGA2 ITGAV ITGB4 LAMP1 LAMP2 LRP1 MCAM MT-ATP6 NHERF1 P4HB PCYOX1 PLCG1 RAB10 RALA RAP1B RDX SLC2A1 SLC3A2 SLC7A5 SNAP23 SPTBN1 STOM TAGLN2 VDAC1
Column: v1.xml-Table_1-gene_symbol

Paper: PMC3749780
